Paper: PMC7873467
Gene lists read by software from the paper's tables and supplementary files (Rummagene). Names were converted to human gene symbols, whatever the organism studied; row order is not kept.

Column: Table_4.XLSX-supply_2-Unnamed_3
Caption: Click here for additional data file
Genes (502): AACS, ABCA1, ABCA5, ABCA8, ABCG4, ABHD17C, ACACA, ACSL4, ACTA2, ACTC1, ADAMTS19, ADAMTS8, ADD2, ADRB2, AIFM1, AK4, AKR1B1, AKT3, ALCAM, ALDH1B1, AMD1, ANK2, ANKH, ANKRD6, ANO3, ANO6, ANTXR1, ANXA3, ANXA4, AP1G1, AP1S3, APOL2, APOO, AQP3, ARHGAP18, ARK2C, ARRB2, ASAP1, ASPNAT, ATP11A, ATP13A2, ATP6V1A, AURKB, BAG5, BCAT2, BCR, BEGAIN, BEND3, BICDL1, BTBD3, BTG2, C1orf198, CA8, CACNA2D3, CALD1, CAPN1, CARD16, CARMIL1, CBX7, CCDC120, CCDC198, CCDC88A, CCL7, CCN1, CCND1, CCNE1, CCR7, CD22, CD226, CD2AP, CD47, CD84, CDC42SE2, CDC6, CDH1, CDH2, CEBPB, CECR2, CELSR1, CELSR2, CEP55, CHD7, CHST15, CIT, CKB, CLEC2D, CLEC5A, CLGN, CLIP4, CMTM8, CNKSR1, COL12A1, CPE, CPNE8, CREBL2, CREG1, CTIF, CXADR, CYB561, CYB5B, CYP1B1, CYP27C1, CYTH4, DCLK1, DDI2, DDR1, DDX52, DENND5B, DEPDC1B, DHTKD1, DIAPH1, DLG5, DLL1, DMD, DNAJB4, DNER, DNMBP, DOCK10, DOCK4, DOK3, DOT1L, DPYSL3, DRAM1, DRC11, DUSP14, DUSP4, DUSP9, E2F7, EBF3, EBI3, EFCAB6, EIF5A2, ELAVL2, ELF3, ELK4, EN2, ENOX1, EPHA4, ETS2, FAM111B, FAM168A, FANCD2, FASN, FBXO27, FCHSD2, FEN1, FGFR1, FHL2, FHOD3, FLNB, FOS, FOXG1, FOXO1, FREM2, FRY, FZD6, GALE, GALNT3, GALNT4, GAS7, GATM, GCNT2, GDF11, GINS2, GIPC1, GLT8D2, GLUL, GPAT4, GPR137B, GPSM3, GRAMD2A, GRAMD2B, GRB7, GYS1, H2AC8, H2BC21, H4C8, HDDC2, HELLS, HELZ, HEXIM1, HFE, HGF, HMGA1, HOMER1, HOOK1, HOPX, HOXA10, HOXA13, HOXA7, HOXA9, HOXB7, HOXB9, HSF2BP, ICAM1, ID1, ID4, IFIT2, IGF2BP3, IL10, IL15, IL2RB, IL6, IL7R, IRF4, IRF8, IRX3, ITGA6, ITGB4, ITGB8, ITGBL1, ITPRID2, IVNS1ABP, JAK3, JAM3, JAZF1, JPH1, JPH3, JUP, KBTBD8, KCNG3, KCNJ11, KCNJ2, KCNK1, KCNK5, KCTD1, KIAA0040, KIF11, KIF21A, KIF24, KIF5C, KIT, KLF4, KLHDC8B, KLHL5, KPNA2, KRT18, LACC1, LAMA1, LAMA4, LARGE2, LIMD1, LIPA, LMTK1, LRATD2, LRBA, LRFN4, LRIG1, LRRC1, LRRN2, LY6K, LY9, LYPLA1, LYSMD2, MAOA, MAP3K1, MAP3K4, MAP7, MARCKS, MARK1, MBOAT1, MCUB, MECOM, MEF2C, MEIS2, MFAP3L, MFNG, MFSD2A, MGLL, MITF, MKX, MMD, MMP15, MN1, MS4A1, MTHFD2, MUC1, MYCBP, MYCN, MYEF2, MYH10, MYO1F, MYO1G, MYO5A, MYO5C, NAA50, NEGR1, NEU3, NGF, NID1, NID2, NMNAT3, NOD1, NR2F6, NRN1, NRP2, NT5DC3, NTRK2, NUF2, NUP210, NXPH4, OAS2, OPTN, P4HA2, PAG1, PAK6, PALLD, PAPLN, PAPPA, PARD6B, PBX3, PCCA, PCDHA4, PDE3A, PDE3B, PDIA6, PDK4, PDLIM5, PELI2, PER3, PGAP6, PHF8, PHLPP1, PHTF2, PIGZ, PIK3IP1, PIK3R1, PIP4P2, PLBD1, PLBD2, PLCXD2, PLD3, PLEKHA1, PLS3, PLSCR4, PLXDC2, PMP22, POC1A, POLE, POLQ, POLR1F, POU2AF1, POU2F2, PPM1H, PPP1R12B, PPP1R14C, PPP2R1B, PSAP, PSME3, PTP4A1, PTPN22, PTPN3, PTPRE, RAB11FIP1, RAB31, RAB40B, RAB9B, RACGAP1, RAD51, RAD54L, RANBP17, RARB, RASGRF2, RASSF3, RASSF5, RBBP8, RBM24, RBM47, RBMS3, RECK, RELT, RETREG1, RHPN2, RIMKLB, RIMS3, RNF43, RPP25, RPS6KA5, RUNX1, RUSC2, SACK1H, SAMD11, SASH3, SBK1, SCG2, SCRIB, SDCBP, SDR42E1, SECISBP2L, SELENOI, SEMA3C, SEMA6D, SESN1, SESTD1, SFN, SFXN2, SH2B3, SH3BGRL, SH3BGRL2, SH3GLB2, SHROOM3, SINHCAF, SIX4, SLA, SLAMF6, SLC1A1, SLC22A3, SLC26A2, SLC2A4, SLC30A3, SLC35A3, SLC36A1, SLC3A1, SLC6A8, SLC7A1, SLPI, SMARCA4, SMARCC1, SNAP25, SNX18, SOCS2, SOX11, SOX5, SOX6, SOX9, SPAG1, SPRN, SPRYD4, SPTBN2, SPTBN4, SRGN, STC1, STRBP, STX1A, STXBP2, SYT12, SYT14, TANC2, TAP2, TBL1X, TBX1, TC2N, TEDC2, TET3, TFRC, TGFBI, TGM2, THBS1, TKTL1, TLE3, TMC5, TMEM100, TMEM132B, TMEM165, TMEM45B, TMEM63B, TMOD2, TMPRSS2, TMSB15B, TNFAIP3, TNFSF9, TOB2, TOM1L1, TPPP3, TPRG1, TRAK1, TRIM2, TSC22D3, TSEN54, TSPAN7, TST, TTC7B, TTK, TTPAL, TUB, TUBA4B, TUBG1, TXNRD1, TYMS, UBN2, UCP2, UNC13A, UNC13D, USP53, VEGFA, WDR77, WEE1, WIPF1, WWC1, XBP1, XPR1, ZBTB10, ZDHHC23, ZDHHC6, ZDHHC9, ZEB2, ZFHX4, ZNF275, ZNF385A, ZNF440, ZNF443, ZNF57

Column: Table_2.XLSX-supply_1-Unnamed_2
Caption: Click here for additional data file
Genes (1864): AACS, AADAT, ABCA1, ABCA5, ABCA8, ABCD2, ABCG4, ABHD17C, ABLIM2, ABTB2, ACACA, ACADL, ACOX3, ACSL4, ACSL5, ACTA2, ACTC1, ADAM19, ADAM8, ADAMTS19, ADAMTS8, ADAMTSL3, ADAMTSL5, ADAP2, ADCY1, ADD2, ADK, ADPRH, ADPRHL1, ADRB2, ADSS1, AFDN, AGPAT5, AGRN, AHNAK2, AIF1L, AIFM1, AIMP1, AIMP2, AJUBA, AK4, AKAP12, AKAP19, AKR1B1, AKT3, ALCAM, ALDH1A2, ALDH1B1, ALDH6A1, ALPK2, AMD1, AMPD3, ANGPT1, ANK2, ANK3, ANKH, ANKRD1, ANKRD13B, ANKRD29, ANKRD33B, ANKRD50, ANKRD6, ANO3, ANO5, ANO6, ANTXR1, ANTXR2, ANXA2, ANXA3, ANXA4, AOC2, AP1G1, AP1S3, APCDD1, APOL2, APOO, AQP11, AQP3, ARC, ARFGAP3, ARG2, ARHGAP18, ARHGAP24, ARHGAP30, ARHGAP31, ARHGAP39, ARHGAP6, ARHGDIB, ARHGEF4, ARK2C, ARL4C, ARRB2, ARRDC1, ARSD, ARSJ, ASAH1, ASAP1, ASF1B, ASIC1, ASPM, ASPNAT, ASRGL1, ATOSA, ATP11A, ATP13A2, ATP2A3, ATP2B4, ATP6V1A, ATP7B, ATRNL1, AURKA, AURKB, BACE2, BAG5, BAIAP2, BAIAP2L1, BAMBI, BCAT2, BCL11B, BCR, BDH1, BDKRB2, BDNF, BEGAIN, BEND3, BEND4, BEND6, BEX1, BEX4, BFSP1, BHLHE22, BHLHE41, BICC1, BICDL1, BIRC5, BKGD, BMP6, BMP7, BNC1, BNC2, BNIP3, BOC, BRCA1, BTBD3, BTG2, BTG3, BUB1, BYSL, C10orf95, C12orf75, C14orf132, C17orf58, C1R, C1S, C1orf198, C21orf58, C2CD4A, C2orf15, C3orf70, C6orf141, C8orf34, CA8, CA9, CACNA2D3, CACNB4, CACNG4, CALD1, CALHM5, CAMK1D, CAMK2N1, CAMK4, CAPN1, CAPZA2, CARD16, CARMIL1, CASZ1, CAVIN1, CAVIN2, CBFA2T3, CBX7, CCDC120, CCDC13, CCDC150, CCDC152, CCDC198, CCDC3, CCDC69, CCDC88A, CCDC9B, CCL2, CCL22, CCL7, CCL8, CCN1, CCN2, CCN5, CCNB1, CCND1, CCNE1, CCNF, CCNI2, CCNO, CCR1, CCR7, CD200R1, CD22, CD226, CD24, CD274, CD2AP, CD302, CD4, CD40, CD44, CD47, CD48, CD53, CD69, CD80, CD83, CD84, CD86, CDC25A, CDC42EP1, CDC42EP3, CDC42EP4, CDC42SE2, CDC45, CDC6, CDCA2, CDCA5, CDCA7, CDCA8, CDCP1, CDH1, CDH11, CDH2, CDK1, CDK14, CDK16, CDK18, CDK2AP2, CDON, CDR2L, CDS1, CDT1, CDYL2, CEBPA, CEBPB, CEBPD, CECR2, CELF2, CELF4, CELSR1, CELSR2, CENPF, CENPM, CENPW, CEP55, CEP72, CERCAM, CES3, CFAP263, CFH, CGN, CHAF1A, CHD7, CHDH, CHL1, CHMP4C, CHN1, CHST1, CHST11, CHST13, CHST15, CHST2, CIT, CITED4, CKAP2L, CKB, CKS2, CLCF1, CLDN11, CLDN4, CLEC2B, CLEC2D, CLEC5A, CLGN, CLIP4, CLSPN, CMKLR1, CMKLR2, CMPK2, CMTM3, CMTM8, CNDP2, CNIH3, CNKSR1, CNKSR3, CNN2, CNR1, CNRIP1, CNTFR, COA3, COBL, COL12A1, COL1A1, COL24A1, COL5A2, COL7A1, COL8A1, COL9A3, COLEC12, CORO2A, CPA3, CPE, CPEB1, CPNE8, CPVL, CR1L, CREBL2, CREG1, CRTC1, CSF1, CSF2RB, CSGALNACT1, CSRNP1, CSRNP3, CTH, CTHRC1, CTIF, CTLA4, CTNNBIP1, CTSB, CTSD, CTSF, CTSK, CTSS, CTSZ, CXADR, CXCL1, CXCL16, CXCL2, CXCL5, CXCL6, CXXC5, CYB561, CYB5B, CYBRD1, CYP1B1, CYP26B1, CYP27C1, CYP2S1, CYP2U1, CYP39A1, CYP7B1, CYSLTR2, CYTH4, CYTIP, DACH1, DACT1, DAPP1, DBNDD1, DBX2, DCAKD, DCDC2, DCLK1, DCPS, DCTPP1, DDI2, DDIT4, DDIT4L, DDR1, DDX11, DDX52, DECR2, DENND2C, DENND5B, DEPDC1B, DERA, DGAT2, DGCR6, DHCR24, DHRS11, DHRS13, DHRS2, DHTKD1, DIAPH1, DIPK1B, DIRAS3, DKK1, DKK3, DLG2, DLG5, DLGAP1, DLGAP5, DLL1, DLL3, DLL4, DLX3, DLX5, DLX6, DMD, DMRT3, DMRTA1, DNA2, DNAH10, DNAJB4, DNAJC15, DNAJC5B, DNAJC6, DNASE2, DNER, DNM3, DNMBP, DNMT3B, DOCK10, DOCK11, DOCK4, DOCK8, DOK3, DOK7, DOT1L, DPF1, DPP3, DPPA4, DPYD, DPYSL3, DRAM1, DRC11, DRP2, DSC1, DSC3, DSE, DSP, DTNA, DUSP14, DUSP19, DUSP4, DUSP8, DUSP9, DYNLT3, E2F1, E2F2, E2F7, EBF2, EBF3, EBI3, EBP, ECT2, EDA, EDAR, EDIL3, EEF1E1, EEIG2, EFCAB6, EFEMP1, EFHC2, EFNA1, EGFR, EGR2, EHD3, EHF, EIF3CL, EIF4E3, EIF5A2, ELAPOR1, ELAVL2, ELF3, ELK1, ELK3, ELK4, ELMO1, ELMO3, ELOVL2, ELOVL7, EMB, EME1, EMG1, EML1, EMX2, EN2, ENC1, ENO2, ENOSF1, ENOX1, ENTPD5, EPB41L2, EPB41L4B, EPCAM, EPDR1, EPHA3, EPHA4, EPHA6, EPHB2, EPM2A, EPPK1, ERBB2, ERBB3, ERBB4, ERCC6L, ERG, ESPL1, ESPN, ESR1, ESRP1, ESRP2, ETS2, ETV1, ETV4, EXO1, EXPH5, EYA2, EYA4, EZH2, EZR, F11R, F2R, F8, FA2H, FAAH2, FAIM, FAM111B, FAM133A, FAM168A, FAM174B, FAM177A1, FAM184A, FAM20C, FAM241B, FAM3C, FAM43A, FAM78A, FANCC, FANCD2, FANCI, FASN, FAT3, FAT4, FBXL16, FBXL7, FBXO27, FBXO32, FBXO36, FCGR2B, FCHO1, FCHSD2, FCRLA, FEN1, FEZF1, FGD6, FGF11, FGF7, FGFR1, FGFR2, FGFR3, FGL1, FGL2, FHDC1, FHIP1A, FHL2, FHOD3, FIBIN, FIGN, FKBP9, FLI1, FLNB, FLRT3, FLT4, FLVCR2, FMN2, FMNL1, FMNL3, FN1, FNBP1L, FNDC1, FNDC4, FOLR1, FOS, FOXC1, FOXG1, FOXL1, FOXM1, FOXO1, FOXQ1, FRAS1, FREM2, FRK, FRY, FRZB, FSD1L, FST, FSTL3, FTL, FUCA1, FUT8, FXYD5, FZD1, FZD10, FZD4, FZD5, FZD6, FZD7, FZD8, GAB3, GADD45B, GALE, GALM, GALNT3, GALNT4, GALNT5, GALNTL6, GAPT, GARIN1B, GAS1, GAS7, GATA2, GATA4, GATA6, GATM, GBP5, GCNT2, GCOM1, GDA, GDF11, GDF15, GDNF, GDPD1, GET4, GFPT2, GIMAP2, GINS1, GINS2, GINS3, GINS4, GIPC1, GJB4, GK, GK5, GLDC, GLI3, GLIS2, GLP2R, GLS, GLT8D2, GLUL, GLYCTK, GM2A, GMFG, GMNN, GMPPB, GNB4, GNG2, GNPDA1, GNPNAT1, GOLIM4, GOT1, GPAT4, GPC3, GPC6, GPHN, GPM6A, GPM6B, GPNMB, GPR137B, GPR146, GPR160, GPR173, GPR176, GPR37, GPR63, GPR68, GPRIN3, GPSM3, GPT2, GRAMD1B, GRAMD1C, GRAMD2A, GRAMD2B, GRB7, GREB1L, GREM1, GRHL1, GRHL2, GRIK2, GRIN2A, GRIN2D, GRK3, GRK5, GRM1, GRM5, GSC, GSDME, GTF3C6, GTSE1, GULP1, GXYLT2, GYS1, H2AC8, H2BC21, H2BC5, H4C14, H4C8, HAND2, HCLS1, HDDC2, HEBP1, HEG1, HELLS, HELZ, HERC5, HES2, HES5, HEXB, HEXIM1, HEY1, HEY2, HFE, HGF, HHEX, HIP1R, HJURP, HLA-DPA1, HLA-DPB1, HLA-DRA, HLA-DRB1, HLA-G, HLX, HMGA1, HMGB3, HMGCR, HMOX1, HNF1B, HNF4G, HOMER1, HOOK1, HOPX, HOXA10, HOXA11, HOXA13, HOXA2, HOXA3, HOXA4, HOXA5, HOXA7, HOXA9, HOXB2, HOXB3, HOXB4, HOXB6, HOXB7, HOXB8, HOXB9, HOXC10, HOXC4, HOXC5, HOXC6, HOXC8, HOXC9, HOXD1, HOXD10, HOXD11, HOXD8, HPDL, HPS3, HROB, HS3ST1, HS3ST3A1, HS3ST3B1, HS6ST3, HSD11B2, HSD17B11, HSF2BP, HSH2D, HSPA6, HSPB7, HSPB8, HTRA1, HVCN1, HYOU1, ICA1, ICAM1, ID1, ID4, IDS, IFFO1, IFI44L, IFIT1, IFIT2, IFIT3, IFT56, IGDCC4, IGF2BP3, IGFBP7, IKZF1, IL10, IL15, IL18R1, IL1RAP, IL21R, IL22RA1, IL27RA, IL2RB, IL33, IL4I1, IL4R, IL6, IL6ST, IL7R, ILDR1, IMPA2, INPP5D, IQCH, IRAG2, IRF4, IRF5, IRF8, IRS4, IRX3, IRX5, ISCU, ISG20, ITGA11, ITGA2, ITGA6, ITGB4, ITGB5, ITGB8, ITGBL1, ITPR1, ITPR3, ITPRID2, IVNS1ABP, JAK3, JAKMIP2, JAM3, JAZF1, JCAD, JDP2, JPH1, JPH2, JPH3, JPT1, JUP, KATNIP, KAZALD1, KBTBD11, KBTBD8, KCNA3, KCNC3, KCNG3, KCNH1, KCNJ11, KCNJ2, KCNJ5, KCNK1, KCNK5, KCNMB1, KCNMB4, KCNN2, KCNS3, KCTD1, KCTD12, KCTD14, KCTD16, KHK, KIAA0040, KIAA1549, KIF11, KIF13B, KIF14, KIF15, KIF18B, KIF1A, KIF20A, KIF21A, KIF24, KIF27, KIF2C, KIF4A, KIF5A, KIF5C, KIT, KLF2, KLF4, KLF5, KLHDC7A, KLHDC8B, KLHL13, KLHL14, KLHL17, KLHL25, KLHL3, KLHL31, KLHL5, KLRG1, KNL1, KPNA2, KRT18, KRT80, KSR2, KYAT1, L3MBTL4, LACC1, LAMA1, LAMA4, LAMA5, LAMB3, LAMC3, LAPTM5, LARGE2, LARP1B, LAT2, LBH, LCMT2, LCN12, LDAF1, LDLR, LEFTY1, LEO1, LETM2, LGR5, LGR6, LHFPL2, LHFPL6, LHX6, LILRB1, LIMD1, LIMS2, LIMS3, LIPA, LMTK1, LMTK2, LONRF2, LONRF3, LPAR3, LPAR5, LPAR6, LPCAT2, LPCAT3, LPL, LPXN, LRATD2, LRBA, LRFN1, LRFN4, LRIG1, LRP1, LRRC1, LRRC3, LRRC59, LRRC8C, LRRC8D, LRRC8E, LRRK2, LRRN2, LTBP1, LTBP2, LTBP4, LUZP2, LXN, LY6K, LY9, LYPD3, LYPLA1, LYSMD2, MAB21L1, MACC1, MACROH2A2, MAD2L1, MAFB, MAFF, MAGI1, MAL2, MAN1C1, MANBA, MANEAL, MAOA, MAP2K6, MAP3K1, MAP3K4, MAP3K9, MAP7, MAP7D2, MAPK15, MAPK4, MAPK6, MAPRE2, MARCKS, MARK1, MARVELD2, MAST1, MATN3, MB21D2, MBOAT1, MCAM, MCCC2, MCM10, MCM2, MCM4, MCM8, MCTP1, MCUB, MDFIC, ME1, MECOM, MEF2C, MEIS1, MEIS2, MELK, MERTK, MESP1, MET, METAP1, MFAP3L, MFHAS1, MFNG, MFSD1, MFSD2A, MFSD6, MGAT5B, MGLL, MGST1, MICAL2, MITF, MKI67, MKNK2, MKX, MLKL, MMD, MMP15, MMP2, MN1, MOAP1, MPDZ, MPEG1, MPP1, MPP2, MPP7, MPZL2, MPZL3, MRAS, MRC2, MREG, MRPL14, MRPS18A, MRPS2, MRPS28, MS4A1, MSC, MSRB3, MST1R, MTCP1, MTF1, MTHFD2, MTOR, MTSS1, MUC1, MUC13, MX1, MX2, MYBL2, MYCBP, MYCN, MYEF2, MYH10, MYH14, MYLK, MYO1F, MYO1G, MYO5A, MYO5B, MYO5C, MYO6, MYOZ3, N4BP2L1, NAA50, NAP1L2, NAV1, NBL1, NCAM1, NCAPG2, NCAPH, NDE1, NDRG4, NDST3, NEBL, NEFH, NEGR1, NEK2, NEK7, NEU3, NEURL1B, NEXN, NFATC1, NFIL3, NFIX, NFYB, NGF, NHSL3, NIBAN1, NIBAN2, NID1, NID2, NINJ1, NKX3-2, NLGN1, NMNAT3, NOD1, NOG, NOSTRIN, NPC2, NPL, NPTX2, NR1I2, NR2F6, NR3C1, NR6A1, NRN1, NRP2, NRXN3, NT5DC3, NTN1, NTRK2, NUAK1, NUDT8, NUF2, NUP210, NUP62CL, NXPH4, OAS1, OAS2, OCIAD2, OCLN, ODC1, OLFML1, OLIG1, OLR1, OPRL1, OPTN, OSBPL6, OSMR, OSR1, OSR2, OTUB2, OVOL2, P2RX5, P2RY10, P4HA2, P4HA3, PAG1, PAK4, PAK6, PALLD, PAPLN, PAPPA, PAPSS1, PAQR4, PARD6B, PARM1, PARP8, PBK, PBX3, PCCA, PCDH1, PCDH11X, PCDHA4, PCDHGA12, PCSK1, PDCD1LG2, PDE10A, PDE3A, PDE3B, PDE7B, PDGFC, PDGFD, PDIA6, PDK3, PDK4, PDLIM1, PDLIM3, PDLIM5, PDLIM7, PDPN, PDZD8, PEAK1, PELI2, PELI3, PEMT, PER2, PER3, PERP, PFKL, PGAP6, PGBD5, PGCKA1, PGM1, PHF8, PHLDB2, PHLDB3, PHLPP1, PHTF2, PHYHIPL, PIEZO2, PIGA, PIGZ, PIK3AP1, PIK3IP1, PIK3R1, PIK3R5, PIM2, PIMREG, PIP4P2, PIP5K1B, PITPNM3, PITX2, PKHD1L1, PKIA, PKMYT1, PLA1A, PLA2G6, PLAU, PLAUR, PLBD1, PLBD2, PLCB1, PLCB2, PLCB4, PLCL2, PLCXD2, PLD1, PLD3, PLEK, PLEKHA1, PLEKHA7, PLEKHG3, PLEKHH1, PLEKHH2, PLEKHO2, PLK1, PLK4, PLLP, PLOD2, PLS1, PLS3, PLSCR4, PLXDC2, PLXNA3, PLXNA4, PLXNB1, PLXNC1, PMM1, PMM2, PMP22, PNMA2, PNMA8A, PNOC, PNP, POC1A, POC1B, PODXL, POLE, POLQ, POLR1F, POLR2F, POMT2, POPDC1, POU2AF1, POU2F2, POU5F1B, PPA1, PPARGC1A, PPFIBP1, PPL, PPM1B, PPM1H, PPM1L, PPP1R12B, PPP1R14C, PPP1R16B, PPP1R3C, PPP1R9A, PPP2R1B, PPP2R5A, PPT1, PRAME, PRC1, PRDM16, PREP, PREX1, PRKAA2, PRKAB1, PRKAR1B, PRKAR2B, PRKCB, PRKCZ, PRKG1, PRKX, PRNP, PROK2, PROS1, PROX1, PRR15, PRR5L, PRRG4, PRSS16, PSAP, PSAT1, PSD4, PSME3, PSTK, PTCH1, PTGER4, PTGR1, PTHLH, PTP4A1, PTPN22, PTPN3, PTPRC, PTPRE, PTPRF, PTPRR, PTPRU, PTRH1, PTX3, PYCR3, QPCT, RAB11A, RAB11FIP1, RAB11FIP4, RAB15, RAB20, RAB30, RAB31, RAB32, RAB38, RAB39B, RAB3B, RAB3D, RAB3IP, RAB40B, RAB6B, RAB6C, RAB9B, RACGAP1, RAD51, RAD54B, RAD54L, RAG1, RAI2, RALGAPA2, RALGPS1, RANBP17, RAP1GAP2, RAP2B, RAPGEF4, RAPGEFL1, RARB, RARRES1, RASD1, RASGRF2, RASGRP3, RASL11B, RASSF2, RASSF3, RASSF5, RBBP8, RBM24, RBM47, RBMS3, RCAN3, RCBTB2, RCN3, RCOR1, RCSD1, RDH13, RECK, REEP2, RELT, RERG, RETREG1, REV3L, RFLNA, RGMA, RGS1, RGS10, RGS2, RGS20, RHEBL1, RHOH, RHOU, RHOV, RHPN2, RIC3, RIMKLB, RIMS3, RIN3, RIPK4, RMI1, RNASET2, RND2, RNF128, RNF130, RNF144B, RNF150, RNF157, RNF166, RNF43, RNF8, RORB, RORC, RPP25, RPRM, RPS10, RPS6KA5, RRAGD, RRM2, RSAD2, RSPO2, RTKN, RTN4IP1, RUNDC1, RUNX1, RUNX2, RUSC2, S100A13, S1PR1, S1PR2, S1PR3, SACK1G, SACK1H, SALL1, SALL4, SAMD10, SAMD11, SAMD12, SAMD9, SAMD9L, SAMSN1, SASH3, SBK1, SCAMP5, SCARA5, SCARB1, SCCPDH, SCD5, SCG2, SCLY, SCN1B, SCN2B, SCNN1A, SCPEP1, SCRIB, SCRN1, SDC4, SDCBP, SDK1, SDR42E1, SEC14L1, SECISBP2L, SELENOI, SELPLG, SEMA3A, SEMA3C, SEMA4B, SEMA6B, SEMA6D, SEMA7A, SENP8, SERPINE2, SERPINI1, SESN1, SESTD1, SFN, SFRP2, SFXN2, SGCE, SGSM1, SH2B3, SH3BGRL, SH3BGRL2, SH3BP5, SH3GLB2, SH3TC1, SH3YL1, SHANK2, SHF, SHISA2, SHROOM3, SINHCAF, SIPA1L3, SIRPA, SIX4, SKA3, SKAP2, SLA, SLAIN1, SLAMF1, SLAMF6, SLAMF7, SLC12A5, SLC12A8, SLC15A3, SLC15A4, SLC16A10, SLC16A12, SLC17A8, SLC1A1, SLC1A2, SLC1A3, SLC22A15, SLC22A3, SLC22A5, SLC23A2, SLC24A3, SLC25A10, SLC25A15, SLC25A22, SLC25A29, SLC25A33, SLC26A2, SLC27A2, SLC27A4, SLC29A2, SLC29A3, SLC2A1, SLC2A12, SLC2A4, SLC2A6, SLC2A8, SLC30A3, SLC31A2, SLC35A2, SLC35A3, SLC35F2, SLC36A1, SLC37A1, SLC37A3, SLC37A4, SLC38A3, SLC38A6, SLC3A1, SLC43A3, SLC46A3, SLC47A1, SLC48A1, SLC6A11, SLC6A8, SLC7A1, SLC7A2, SLC9A2, SLCO2A1, SLCO3A1, SLCO4A1, SLITRK4, SLPI, SMAD9, SMARCA4, SMARCC1, SNAP25, SNCA, SNCG, SNRNP25, SNX18, SOBP, SOCS2, SORBS2, SORD, SOX11, SOX13, SOX17, SOX21, SOX5, SOX6, SOX9, SP110, SP140, SP6, SPAG1, SPAG17, SPAG5, SPEG, SPINT2, SPIRE2, SPOCK2, SPOCK3, SPRN, SPRY1, SPRYD4, SPTBN2, SPTBN4, SPTLC3, SQLE, SRD5A3, SREBF2, SRGAP3, SRGN, SSTR2, ST3GAL2, ST3GAL4, ST8SIA4, STAC2, STARD8, STAT5A, STC1, STEAP1, STEAP2, STIL, STIM1, STK32B, STK39, STRA6, STRBP, STX11, STX18, STX1A, STXBP2, STXBP6, STYK1, SUSD5, SV2A, SYNDIG1, SYNE2, SYNGR3, SYNM, SYNPO, SYNPO2, SYNPR, SYPL2, SYT12, SYT14, SYT4, SYT6, SYTL4, TACC2, TAGAP, TANC2, TAP1, TAP2, TBC1D16, TBC1D8, TBL1X, TBX1, TBX18, TBX2, TBX3, TC2N, TCEAL1, TCF12, TCF19, TCIM, TCL1A, TDP1, TEDC2, TENM4, TESC, TESMIN, TET3, TFAP2C, TFCP2L1, TFEC, TFPI2, TFR2, TFRC, TGFB3, TGFBI, TGFBR1, TGM2, THBS1, THSD7B, TICAM2, TIFA, TIMELESS, TIMP2, TJP2, TK1, TKTL1, TLCD4, TLE1, TLE3, TLL2, TLR1, TM6SF1, TMC5, TMEM100, TMEM101, TMEM131L, TMEM132B, TMEM141, TMEM154, TMEM163, TMEM165, TMEM170B, TMEM45B, TMEM47, TMEM51, TMEM63B, TMEM64, TMEM86A, TMEM98, TMOD1, TMOD2, TMPRSS2, TMPRSS3, TMSB15B, TMTC2, TMTC4, TNFAIP3, TNFAIP8, TNFRSF10A, TNFRSF10C, TNFRSF11A, TNFRSF11B, TNFRSF13B, TNFRSF17, TNFRSF1B, TNFRSF8, TNFSF12, TNFSF15, TNFSF9, TNIK, TNK1, TNS1, TNS3, TOB1, TOB2, TOM1L1, TOP2A, TP53INP2, TP73, TPD52, TPD52L1, TPM1, TPM2, TPP1, TPPP, TPPP3, TPRG1, TPX2, TRAF3IP2, TRAF4, TRAK1, TRIB2, TRIM2, TRIM29, TRIM6, TRIP13, TRPA1, TRPC3, TSC22D3, TSEN54, TSPAN12, TSPAN13, TSPAN18, TSPAN2, TSPAN4, TSPAN7, TST, TTC24, TTC4, TTC7B, TTC9, TTK, TTLL12, TTPAL, TUB, TUBA4B, TUBG1, TUFT1, TXLNB, TXN, TXNRD1, TYMS, TYRP1, UBE2C, UBE2D2, UBE2QL1, UBN2, UCHL1, UCP2, UGT8, ULBP1, UNC13A, UNC13D, URB1, USP51, USP53, USP54, VANGL1, VASH2, VDR, VEGFA, VIM, VPS37B, VPS37D, VRK3, VSIG10L, WARS1, WASF3, WDR17, WDR4, WDR77, WEE1, WIPF1, WIPI1, WNT10A, WNT10B, WNT3, WNT7B, WNT9A, WWC1, XBP1, XCL2, XK, XPR1, XRCC2, ZBTB10, ZBTB42, ZBTB7B, ZDBF2, ZDHHC11, ZDHHC12, ZDHHC13, ZDHHC23, ZDHHC6, ZDHHC9, ZEB2, ZFHX4, ZFPM2, ZMYND8, ZNF121, ZNF185, ZNF217, ZNF219, ZNF25, ZNF253, ZNF275, ZNF28, ZNF320, ZNF365, ZNF385A, ZNF440, ZNF443, ZNF468, ZNF469, ZNF483, ZNF516, ZNF521, ZNF540, ZNF552, ZNF57, ZNF587, ZNF620, ZNF627, ZNF664, ZNF671, ZNF701, ZNF724, ZNF726, ZNF782, ZNF835, ZNRF3, ZWINT, ZYG11A

Column: fgene-12-534054.nxml--Closeness
Caption: network. We also ranked the top ten nodes for each of the topological features (**Table 1**)  Top ten nodes in topological analyses of degree, betweenness, and closenessH19RECKITGB8JAZF1GS1-358P8.4DOCK4CDC42SE2TET3TNFAIP3PHTF2
Genes (9): CDC42SE2, DOCK4, ITGB8, JAZF1, PDK3, PHTF2, RECK, TET3, TNFAIP3
